Paper: PMC8212038
Gene lists read by software from the paper's tables and supplementary files (Rummagene). Names were converted to human gene symbols, whatever the organism studied; row order is not kept.

Column: Table2.DOCX-0-Gene
Caption: Click here for additional data file
Genes (7): GSDMD, NLRP3, IL6, BRD4, FASN, PLIN2, SOD2
